Gene lists read by software from the paper's tables and supplementary files (Rummagene). Names were converted to human gene symbols, whatever the organism studied; row order is not kept.

Genes (41): ACAA2 ANAPC2 ATL2 BAAT C1QA CCNI CIRSR CKAP2L DHX15 EIF1AD EPHB6 ETFDH FOS FXR2 GLCE HNF1A IL33 IQCB1 ITSN1 KANSL1L LCOR LRRC49 MET NSRP1 NUSAP1 PIK3R4 PLEKHG7 PRPS1L1 RABL3 RMDN3 SIK3 SNRNP40 SPNS1 TARBP1 TBC1D16 TTF2 UGT1A4 VARS1 VPS18 VPS37A VPS41
Column: LSA-2022-01689_TableS1.xlsx-Table_S1-Unnamed_2

Paper: PMC9622425
